Paper: PMC7947626
Source: Rummagene, which extracts columns of genes from supplementary tables. Genes are given as human symbols even where the study used another organism, and not in the table's order.

Column: fonc-10-612337.nxml--m6A_regulator
Caption: lead to understanding the molecular mechanism of the therapy resistance ( Figure 1 and **Table 1**)  Summary of m6A RNA modification in therapy resistant cancer cellsFTOMETTL3YTHDF1ALKBH5WTAPm6AMETTL3/WTAPFTO/ALKBH5FTO/YTHDF2
Genes (5): WTAP YTHDF1 ALKBH5 METTL3 FTO
